Gene lists read by software from the paper's tables and supplementary files (Rummagene). Names were converted to human gene symbols, whatever the organism studied; row order is not kept.

Genes (10): MT-ND4L MT-ND4 MT-ND5 MT-CYB MT-ND1 MT-ND2 MT-ATP6 MT-ATP8 MT-ND3 MT-ND6
Column: 12863_2021_1005_MOESM6_ESM.csv--Unnamed_13; 12863_2021_1005_MOESM5_ESM.csv--Unnamed_11
Caption: and raw data are provided as supplemental material (Additional Files 2, 3, 4, 5, **6**)  Additional file 6. PolG Indel Mutations Dataset. Dataset containing all PolG Indel mutations. Output from the script “PolG_bcf_to_excel”

Paper: PMC8620558
